Paper: PMC7498599 (part 9 of 24)
Source: Rummagene, which extracts columns of genes from supplementary tables. Genes are given as human symbols even where the study used another organism, and not in the table's order.

Column: 41467_2020_18508_MOESM11_ESM.xlsx-4cell_NFkB-Unnamed_2
Caption: they translocate into the nucleus at the early 1-cell stage in mice39 and the 4-to-**8**  Supplementary Data 8
Genes (1370): AAK1, AAMDC, ABCE1, ABCG2, ABHD17B, ACACA, ACBD5, ACER3, ACHE, ACO2, ACTA2, ACTG2, ACTR1A, ACTR2, ADAM10, ADAM8, ADAMTS1, ADAMTS2, ADAMTS3, ADAMTS5, ADAP2, ADCY9, ADGRL1, ADK, ADM, ADNP2, AFAP1, AFF1, AFF2, AGBL3, AGBL5, AGPAT4, AGPAT5, AGRN, AGXT2, AHCYL2, AHR, AIFM3, AIG1, AIP, AJM1, ALAD, ALDH1A2, ALDH1A3, ALDOB, ALG11, ALG3, ALKAL2, ALKBH5, ALS2CL, ALX1, AMER1, AMMECR1L, ANAPC10, ANK2, ANKRD10, ANKRD63, ANKRD66, ANO4, ANTXR2, AP3B1, APBB2, APCDD1, APIP, AREL1, ARF5, ARFGAP1, ARHGAP21, ARHGEF38, ARHGEF40, ARHGEF5, ARHGEF7, ARID1B, ARID2, ARIH2, ARK2N, ARL1, ARL13B, ARL14, ARL17A, ARL17B, ARMC1, ARMH4, ARPC5, ARPIN, ARPIN-AP3S2, ARRB2, ARSJ, ARSK, ASIC2, ASPG, ATAT1, ATE1, ATF5, ATG16L2, ATP6V0D2, ATP6V1A, ATPAF1, ATRIP, ATXN2, ATXN2L, AZIN1, B4GALNT1, B4GALNT3, B4GALT4, BACE2, BACH1, BARX2, BAZ1A, BAZ2A, BCAR1, BCL2A1, BCL2L1, BCL2L11, BCL3, BCORL1, BECN1, BEND3, BEND6, BHMT2, BIVM, BIVM-ERCC5, BLOC1S1, BLOC1S4, BMI1, BMP3, BMS1, BRAF, BRK1, BRMS1, BRPF1, BRPF3, BRWD1, C10orf143, C16orf82, C19orf12, C1QBP, C1QL3, C1orf210, C1orf50, C1orf52, C22orf39, C3orf38, C8B, C8orf33, C8orf34, C9orf40, C9orf85, CA11, CA7, CA8, CAB39, CABCOCO1, CACHD1, CACNA2D3, CACTIN, CAMK1, CAMKK2, CAMKMT, CAMSAP2, CANT1, CAPN1, CAPN3, CAPN7, CAPZA1, CARD14, CARD18, CASP6, CAST, CAVIN1, CBLB, CBLIF, CBLL1, CBLN4, CBY1, CCDC102A, CCDC185, CCDC186, CCDC3, CCDC60, CCDC63, CCDC82, CCDC85C, CCDC90B, CCDC93, CCHCR1, CCL24, CCNB1IP1, CCNF, CCNO, CCSAP, CCSER1, CD164, CD300C, CD40, CD44, CD9, CDADC1, CDC14A, CDC14B, CDC14C, CDC20B, CDC25A, CDC27, CDC7, CDCA5, CDH10, CDK12, CDK13, CDKL5, CDNF, CELF6, CENPL, CEP290, CERT1, CETN2, CFAP97D1, CFTR, CHAC1, CHCHD5, CHD4, CHERP, CHL1, CHMP1A, CHMP4A, CHP2, CHST7, CHSY3, CIART, CILP2, CKLF, CLCN5, CLIC4, CLIP4, CLOCK, CMC1, CNKSR2, CNNM1, CNOT1, CNOT10, CNPPD1, COA4, COA6, COBL, COG4, COL15A1, COL5A3, COMMD3-BMI1, COMMD4, COMMD7, COMTD1, COQ10B, COQ9, COX16, COX20, COX7A2L, COX8A, CPA5, CPED1, CPNE6, CPPED1, CPSF1, CROT, CRY1, CSNK2A1, CSNK2A3, CSTF2T, CTSZ, CTTNBP2NL, CWC25, CYB561D2, CYFIP1, CYLD, CYP26C1, CYS1, DAB1, DAB2, DACH1, DACT1, DAG1, DALRD3, DAP3, DARS1, DARS2, DAZ1, DAZ2, DAZ3, DAZ4, DAZAP2, DAZL, DBF4B, DCLK2, DCP1B, DCTPP1, DDAH1, DDX18, DDX24, DDX25, DDX31, DDX3X, DDX6, DECR2, DEFB130A, DEFB130B, DEGS1, DENND2C, DEPDC7, DEUP1, DGKG, DIDO1, DIMT1, DKK2, DLC1, DLST, DMAC2L, DMGDH, DMRT1, DMTN, DMXL2, DNA2, DNAH11, DNAI1, DNAJA4, DNAJC21, DNMT3B, DORIP1, DR1, DRC10, DSG4, DUOX1, DUOXA1, DYNC1H1, DYNC2I1, DYNLL1, DYNLT3, DYNLT5, E2F6, EDEM3, EDIL3, EEF1AKMT4, EEF1B2, EI24, EIF2B3, EIF3A, EIF3E, EIF3J, EIF4A3, EIF4G2, EIF4G3, EIF5, EIF5A, EIF5AL1, ELAC2, ELL2, ELMOD2, ELOA, ELOVL4, EMC9, EML2, ENO2, ENO3, ENO4, ENOX2, ENTPD4, ENTPD7, EPB41L2, EPB41L4A, EPC1, EPHA2, ERCC3, ERCC6L, ERCC8, ERH, ERP44, ETF1, ETNPPL, EXD3, EXOSC10, EXT1, EZHIP, F2R, F2RL1, FAIM, FAM135B, FAM13C, FAM162A, FAM171A1, FAM184A, FAM193B, FAM20A, FAM20B, FAM229A, FAM237B, FAM53C, FAM78B, FAM8A1, FANCD2OS, FAS, FAT1, FAT4, FBF1, FBLN1, FBN2, FBXL19, FCF1, FDX1, FERD3L, FGD1, FHOD3, FICD, FIRRM, FLAD1, FLI1, FLYWCH1, FLYWCH2, FNIP2, FOXG1, FOXJ2, FOXL2, FOXN4, FOXO1, FOXP4, FPGS, FREM2, FRZB, FUT4, FUZ, FXYD7, FZD8, GABRA1, GABRB3, GABRE, GADD45B, GALNT2, GAPDHS, GAR1, GAREM1, GARIN1A, GATA4, GBA2, GBA3, GDF3, GFI1, GFPT1, GGNBP2, GID8, GIMAP1-GIMAP5, GIMAP5, GJD2, GK, GK3, GLI4, GLRX3, GLUD1, GLUD2, GMFB, GNG4, GNL1, GOLGA7B, GOLPH3, GPAM, GPATCH2, GPBP1, GPHN, GPR135, GPR151, GPR176, GPR37, GPR6, GRHL2, GRIN1, GRK3, GRK5, GRM7, GSG1L, GSPT2, GSTZ1, GTF3C4, GTSE1, GUCY1A1, H1-2, H2AC25, H2BC26, H2BW1, H2BW2, HAND2, HCN2, HCN4, HCST, HDGFL3, HDLBP, HECA, HECTD3, HELB, HERC3, HES1, HEY2, HFM1, HHIP, HIP1R, HIRIP3, HIVEP3, HJURP, HK1, HLA-DMA, HLTF, HMBOX1, HMBS, HMGN4, HNRNPA2B1, HNRNPR, HNRNPUL2, HPCA, HPS3, HS3ST2, HS6ST1, HSP90AB1, HSPA12A, HSPA1A, HSPA1B, HSPA1L, HTR1B, ICAM1, ICAM5, ICOSLG, IDE, IER2, IER5, IFFO2, IFI27L2, IFNGR1, IFNLR1, IFT70A, IFT70B, IGBP1, IGBP1C, IGF2BP1, IGF2BP2, IGFLR1, IGSF9, IKBIP, IL10RB, IL17RC, IL20RA, IL4R, INA, INO80E, INSYN1, INSYN2A, INTS9, INVS, IP6K2, IQCJ-SCHIP1, IRF5, IRX5, IRX6, ISYNA1, ITGA2, IZUMO1, JAKMIP2, JCAD, JMJD1C, JMY, JRKL, JUND, KALRN, KANSL1, KAT2B, KAZALD1, KBTBD13, KCNIP3, KCNJ3, KCNMA1, KCNMB4, KCTD10, KCTD12, KDM3B, KDM6A, KDM7A, KDM8, KDR, KIAA1549, KIF13A, KIF5C, KLC2, KLF16, KLF3, KLHDC1, KLHL24, KLHL27, KLHL40, KMT5A, KNL1, KRCC1, KRT18, KYAT3, KYNU, L2HGDH, LAMTOR4, LARGE1, LCLAT1, LGALSL, LGR4, LHFPL5, LIMD1, LIMS2, LMBRD1, LMF1, LMO4, LNPEP, LOC102723996, LOC730098, LPGAT1, LRCH3, LRCOL1, LRRC10B, LRRC32, LRRC49, LRRC55, LRRC72, LRRCC1, LRRIQ1, LSM6, LYSMD4, LYZL6, LZIC, MACROD2, MAGI3, MAN1A1, MANBA, MAOA, MAP10, MAP2K1, MAP2K6, MAP3K1, MAP3K11, MAP3K14, MAP4K3, MAPK15, MAPK4, MAPKBP1, MARCHF6, MARK2, MBTD1, MC4R, ME2, ME3, MED15, MED16, MED21, MEGF10, MEGF11, METAP2, METTL18, METTL21A, MFAP3L, MFF, MFSD12, MGRN1, MICA, MICAL1, MICB, MID1IP1, MIMS1, MIOS, MISP3, MKNK2, MLEC, MLH3, MLLT1, MLYCD, MMAB, MMACHC, MMP25, MMP8, MMS22L, MOB3B, MOGS, MORC3, MORN1, MRPL17, MRPS18B, MRRF, MTCH2, MTERF2, MTFR2, MTHFD2, MTHFS, MTHFSD, MTNAP1, MTR, MTSS1, MTX2, MUC1, MVK, MXD1, MYF5, MYL12B, MYL6B, MYO3A, MYOZ1, NAA15, NAA20, NAA50, NAAA, NAALAD2, NAB2, NAIF1, NCAPG, NDRG1, NDUFA13, NDUFAF2, NDUFC1, NDUFS1, NEGR1, NEIL1, NEK8, NEK9, NELL2, NEO1, NET1, NETO1, NEURL4, NEUROG2, NFIC, NFIX, NFKB2, NFKBID, NFKBIE, NFXL1, NFYA, NICOL1, NID1, NIN, NIPA2, NIPAL2, NIPSNAP1, NKRF, NKX3-1, NLRC5, NMNAT1, NOC3L, NOSTRIN, NOVA1, NPC1, NPDC1, NPFFR2, NPL, NPLOC4, NPM2, NPPB, NPY4R, NPY4R2, NQO1, NR2F1, NR3C2, NR4A1, NRF1, NRG1, NRG3, NRG4, NRK, NRTN, NSDHL, NTRK2, NUDT12, NUDT16L1, NUDT21, NUP62, NVL, OARD1, OBI1, OGFOD1, OOEP, OPTN, OR5C1, OR6A2, ORC3, OTX1, P2RX5, P3H1, P3R3URF-PIK3R3, PAAF1, PABPC1, PABPC4, PABPC4L, PAIP2, PAK1, PAK4, PANK1, PAPSS1, PARD6B, PARP14, PARP6, PARP8, PAWR, PCDHGC3, PCMTD1, PCNX3, PCSK2, PCYT1A, PDCD10, PDE6D, PDHX, PDLIM5, PDZD2, PDZD7, PEX12, PEX14, PFKP, PFN1, PGAM5, PGM1, PGR, PHACTR3, PHAF1, PHB1, PHC1, PHF11, PHF5A, PHLDA1, PHLPP2, PI4KB, PICK1, PIEZO2, PIGO, PIK3C2A, PIK3R3, PIP4K2A, PIP5KL1, PITX3, PJVK, PKD2, PKIG, PLA1A, PLAAT3, PLCD4, PLCG1, PLEKHF1, PLEKHO2, PLIN2, PLPPR5, PLSCR1, PLXDC1, PLXND1, PNPO, POC1B, PODN, POGLUT2, POLD1, POLDIP3, POLE2, POLI, POLK, POLN, POLR1A, POLR2G, POM121L2, POPDC1, PPARA, PPIC, PPIL6, PPP1R10, PPP1R13B, PPP1R15A, PPP1R1C, PPP2CA, PPP2R1A, PPP2R2A, PPP2R5E, PPP3CC, PPP4R3C, PPP6R3, PPT2, PPTC7, PRDM11, PRDM4, PRDM5, PRDX5, PREPL, PRKAA1, PRKACB, PRKAR2A, PRKCI, PRKRA, PRKRIP1, PRMT1, PRMT3, PROSER3, PROX1, PRR11, PRR3, PRR7, PRRG3, PRTG, PSENEN, PSMA4, PSMA5, PSMD2, PSMD6, PSME1, PSME3IP1, PTBP3, PTCD3, PTGES2, PTGES3, PTGFR, PTGR2, PTGS2, PTPRA, PTPRR, PTPRZ1, PXMP4, QDPR, QSER1, RAB32, RAB3GAP2, RAB42, RAB5A, RABL2A, RABL2B, RAD18, RAD51, RAET1G, RAET1L, RAI14, RAPGEFL1, RARS2, RASA4, RASA4B, RASGRF1, RASGRP2, RASL11B, RBBP4, RBBP6, RBFOX2, RBIS, RBL1, RBM18, RBM20, RBM43, RBM45, RBM6, RBMS1, RBP7, RBPJ, RCAN2, RCN2, RDX, REC114, REEP2, RELA, RER1, RETREG2, RGP1, RGS17, RHOG, RHPN1, RIBC1, RIMOC1, RIMS2, RIOK1, RIPOR1, RIPPLY3, RMP64, RNF13, RNF130, RNF139, RNF175, RNF2, RNF20, RNF213, RNF26, RNMT, RORA, RPAP1, RPL18, RPL22L1, RPRML, RPS6KB2, RRAGA, RRAS, RRM2, RSF1, RSL1D1, RSPO3, RSPRY1, RTCB, RTKN, RTKN2, RTN4, RUNX1T1, RUSF1, RWDD3, SAMD12, SAMD15, SAMD4A, SAMD5, SASH1, SAV1, SCAI, SCAND1, SCARA3, SCCPDH, SCGB1A1, SCHIP1, SCMH1, SCUBE1, SEC31B, SELENOO, SEMA4C, SENP7, SEPTIN11, SEPTIN2, SEPTIN8, SERINC5, SERPINB10, SERPINI1, SERTAD4, SESTD1, SETD3, SETDB1, SFPQ, SFSWAP, SFXN1, SFXN2, SFXN3, SFXN4, SGMS2, SGPL1, SH3BP4, SH3GL3, SH3GLB1, SH3KBP1, SHANK2, SHC3, SHD, SHLD2, SHROOM1, SHROOM2, SIK2, SIRT1, SIRT4, SIRT5, SIVA1, SIX5, SKA2, SKIL, SLC17A5, SLC19A3, SLC1A2, SLC1A6, SLC22A4, SLC25A12, SLC25A15, SLC25A25, SLC25A29, SLC25A4, SLC27A4, SLC2A8, SLC30A1, SLC35B3, SLC35D3, SLC35F3, SLC35G2, SLC38A4, SLC38A9, SLC41A2, SLC43A1, SLC5A8, SLC5A9, SLC6A17, SLC6A5, SLC7A5, SLCO3A1, SLCO5A1, SLF2, SLIT2, SMAD3, SMAD4, SMARCA2, SMARCA4, SMARCD2, SMARCD3, SMC1A, SMG8, SMIM19, SMNDC1, SMPD2, SMTN, SNAP25, SNAPC4, SNRNP40, SNX12, SNX33, SOCS2, SOS1, SOWAHB, SOX15, SOX30, SPADH, SPAG7, SPATA17, SPATA24, SPDL1, SPHK2, SPIN2A, SPIN2B, SPO11, SPPL2A, SPRY1, SPTBN1, SQSTM1, SRP14, SRRM2, SRSF12, SRSF5, SRSF6, SRSF9, SSB, SSR2, ST13, ST20-MTHFS, ST3GAL1, ST6GAL2, ST7L, ST8SIA1, ST8SIA2, ST8SIA5, STBD1, STEAP3, STK26, STK33, STN1, STOX2, STRADA, STT3B, STX11, STX3, STX5, STXBP5, STYX, SUMF1, SUMO4, SUPT16H, SUSD1, SUSD4, SUZ12, SV2B, SYBU, SYCP3, SYDE1, SYF2, SYNGR4, SYNM, SYT10, SYT6, TACC1, TAF10, TAF4B, TAGLN3, TAOK1, TAPBP, TAT, TBC1D12, TBC1D13, TBCE, TBPL1, TBR1, TCEANC2, TCERG1, TCF19, TDRD6, TDRD7, TEKT5, TENT4B, TENT5B, TET3, TFB1M, TFEC, TGFB1, TGIF1, TGOLN2, THAP10, THAP8, THAP9, THBD, THOC1, TIAL1, TIMCC, TIMM10, TIMM22, TJP2, TJP3, TK2, TKFC, TLCD1, TLCD3A, TM6SF1, TM9SF1, TM9SF2, TMCC3, TMED8, TMEM130, TMEM131, TMEM132B, TMEM132C, TMEM143, TMEM151A, TMEM154, TMEM209, TMEM214, TMEM266, TMEM59, TMEM64, TMEM92, TMOD2, TNFAIP3, TNRC6C, TOB1, TOLLIP, TOM1, TOR1AIP1, TOX3, TP73, TPD52, TPRN, TRAF6, TRAPPC3, TRAPPC5, TRARG1, TREM2, TRIM21, TRIM24, TRIM27, TRIM4, TRIM41, TRIM45, TRIM47, TRIQK, TRMT10C, TRMT112, TRNAU1AP, TRNT1, TRPC1, TRPM7, TSC22D2, TSLIG1, TSPAN15, TSPAN19, TSPAN5, TSPAN9, TSSK3, TTC21B, TTC27, TTC39A, TTC8, TTC9, TTC9C, TTI2, TTL, TUB, TUBB6, TUT4, TXLNA, UACA, UBC, UBE2G2, UBE2T, UBE3B, UBR1, UBR2, UCP2, ULBP1, ULBP2, ULBP3, UPF3B, UQCRC1, URGCP, USP14, USP24, USP43, USP48, UST, UTP14A, UTP14C, UTP18, VAMP4, VBP1, VCF2, VCPKMT, VEZF1, VPS13C, VPS33B, VPS41, VRK3, VRTN, VTI1B, WARS2, WBP4, WDR20, WDR37, WDR4, WDR45B, WDR5, WDR59, WDR5B, WDR82, WDR83, WDR83OS, WEE2, WLS, WNK2, WRAP73, WWC1, WWC2, XPNPEP3, XRCC5, YARS1, YARS2, YEATS4, YES1, YIF1A, YWHAQ, ZBTB3, ZBTB8A, ZC3H12C, ZC3H14, ZC3H18, ZC3H6, ZCCHC12, ZCCHC17, ZCCHC18, ZCCHC3, ZDHHC8, ZDHHC9, ZEB1, ZEB2, ZFHX3, ZFP30, ZFP64, ZFP69, ZFPL1, ZFTA, ZFYVE9, ZGLP1, ZIC2, ZMYM2, ZMYM5, ZNF132, ZNF140, ZNF174, ZNF180, ZNF197, ZNF212, ZNF213, ZNF292, ZNF304, ZNF318, ZNF408, ZNF438, ZNF496, ZNF592, ZNF697, ZNF71, ZNF862, ZNHIT2, ZSCAN25, ZYX, ZZZ3

Column: 41467_2020_18508_MOESM11_ESM.xlsx-4cell_NFkB-Unnamed_3
Caption: they translocate into the nucleus at the early 1-cell stage in mice39 and the 4-to-**8**  Supplementary Data 8
Genes (1364): AAK1, AAMDC, ABCE1, ABCG2, ABHD17B, ACACA, ACBD5, ACER3, ACHE, ACO2, ACTA2, ACTG2, ACTR1A, ACTR2, ADAM10, ADAM8, ADAMTS1, ADAMTS2, ADAMTS3, ADAMTS5, ADAP2, ADCY9, ADGRL1, ADK, ADM, ADNP2, AFAP1, AFF1, AFF2, AGBL3, AGBL5, AGPAT4, AGPAT5, AGRN, AGXT2, AHCYL2, AHR, AIFM3, AIG1, AIP, AJM1, ALAD, ALDH1A2, ALDH1A3, ALDOB, ALG11, ALG3, ALKAL2, ALKBH5, ALS2CL, ALX1, AMER1, AMMECR1L, ANAPC10, ANK2, ANKRD10, ANKRD63, ANKRD66, ANO4, ANTXR2, AP3B1, APBB2, APCDD1, APIP, AREL1, ARF5, ARFGAP1, ARHGAP21, ARHGEF38, ARHGEF40, ARHGEF5, ARHGEF7, ARID1B, ARID2, ARIH2, ARK2N, ARL1, ARL13B, ARL14, ARL17A, ARL17B, ARMC1, ARMH4, ARPC5, ARPIN, ARPIN-AP3S2, ARRB2, ARSJ, ARSK, ASIC2, ASPG, ATAT1, ATE1, ATF5, ATG16L2, ATP6V0D2, ATP6V1A, ATPAF1, ATRIP, ATXN2, ATXN2L, AZIN1, B4GALNT1, B4GALNT3, B4GALT4, BACE2, BACH1, BARX2, BAZ1A, BAZ2A, BCAR1, BCL2A1, BCL2L1, BCL2L11, BCL3, BCORL1, BECN1, BEND3, BEND6, BHMT2, BIVM, BIVM-ERCC5, BLOC1S1, BLOC1S4, BMI1, BMP3, BMS1, BRAF, BRK1, BRMS1, BRPF1, BRPF3, BRWD1, C10orf143, C16orf82, C19orf12, C1QBP, C1QL3, C1orf210, C1orf50, C1orf52, C22orf39, C3orf38, C8B, C8orf33, C8orf34, C9orf40, C9orf85, CA11, CA7, CA8, CAB39, CABCOCO1, CACHD1, CACNA2D3, CACTIN, CAMK1, CAMKK2, CAMKMT, CAMSAP2, CANT1, CAPN1, CAPN3, CAPN7, CAPZA1, CARD14, CARD18, CASP6, CAST, CAVIN1, CBLB, CBLIF, CBLL1, CBLN4, CBY1, CCDC102A, CCDC185, CCDC186, CCDC3, CCDC60, CCDC63, CCDC82, CCDC85C, CCDC90B, CCDC93, CCHCR1, CCL24, CCNB1IP1, CCNF, CCNO, CCSAP, CCSER1, CD164, CD300C, CD40, CD44, CD9, CDADC1, CDC14A, CDC14B, CDC14C, CDC20B, CDC25A, CDC27, CDC7, CDCA5, CDH10, CDK12, CDK13, CDKL5, CDNF, CELF6, CENPL, CEP290, CERT1, CETN2, CFAP97D1, CFTR, CHAC1, CHCHD5, CHD4, CHERP, CHL1, CHMP1A, CHMP4A, CHP2, CHST7, CHSY3, CIART, CILP2, CKLF, CLCN5, CLIC4, CLIP4, CLOCK, CMC1, CNKSR2, CNNM1, CNOT1, CNOT10, CNPPD1, COA4, COA6, COBL, COG4, COL15A1, COL5A3, COMMD3-BMI1, COMMD4, COMMD7, COMTD1, COQ10B, COQ9, COX16, COX20, COX7A2L, COX8A, CPA5, CPED1, CPNE6, CPPED1, CPSF1, CROT, CRY1, CSNK2A1, CSNK2A3, CSTF2T, CTSZ, CTTNBP2NL, CWC25, CYB561D2, CYFIP1, CYLD, CYP26C1, CYS1, DAB1, DAB2, DACH1, DACT1, DAG1, DALRD3, DAP3, DARS1, DARS2, DAZ1, DAZ2, DAZ3, DAZ4, DAZAP2, DAZL, DBF4B, DCLK2, DCP1B, DCTPP1, DDAH1, DDX18, DDX24, DDX25, DDX31, DDX3X, DDX6, DECR2, DEFB130A, DEFB130B, DEGS1, DENND2C, DEPDC7, DEUP1, DGKG, DIDO1, DIMT1, DKK2, DLC1, DLST, DMAC2L, DMGDH, DMRT1, DMTN, DMXL2, DNA2, DNAH11, DNAI1, DNAJA4, DNAJC21, DNMT3B, DORIP1, DR1, DRC10, DSG4, DUOX1, DUOXA1, DYNC1H1, DYNC2I1, DYNLL1, DYNLT3, DYNLT5, E2F6, EDEM3, EDIL3, EEF1AKMT4, EEF1B2, EI24, EIF2B3, EIF3A, EIF3E, EIF3J, EIF4A3, EIF4G2, EIF4G3, EIF5, EIF5A, EIF5AL1, ELAC2, ELL2, ELMOD2, ELOA, ELOVL4, EMC9, EML2, ENO2, ENO3, ENO4, ENOX2, ENTPD4, ENTPD7, EPB41L2, EPB41L4A, EPC1, EPHA2, ERCC3, ERCC6L, ERCC8, ERH, ERP44, ETF1, ETNPPL, EXD3, EXOSC10, EXT1, EZHIP, F2R, F2RL1, FAIM, FAM135B, FAM13C, FAM162A, FAM171A1, FAM184A, FAM193B, FAM20A, FAM20B, FAM229A, FAM237B, FAM53C, FAM78B, FAM8A1, FANCD2OS, FAS, FAT1, FAT4, FBF1, FBLN1, FBN2, FBXL19, FCF1, FDX1, FERD3L, FGD1, FHOD3, FICD, FIRRM, FLAD1, FLI1, FLYWCH1, FLYWCH2, FNIP2, FOXG1, FOXJ2, FOXL2, FOXN4, FOXO1, FOXP4, FPGS, FREM2, FRZB, FUT4, FUZ, FXYD7, FZD8, GABRA1, GABRB3, GABRE, GADD45B, GALNT2, GAPDHS, GAR1, GAREM1, GARIN1A, GATA4, GBA2, GBA3, GDF3, GFI1, GFPT1, GGNBP2, GID8, GIMAP1-GIMAP5, GIMAP5, GJD2, GK, GK3, GLI4, GLRX3, GLUD1, GLUD2, GMFB, GNG4, GNL1, GOLGA7B, GOLPH3, GPAM, GPATCH2, GPBP1, GPHN, GPR135, GPR151, GPR176, GPR37, GPR6, GRHL2, GRIN1, GRK3, GRK5, GRM7, GSG1L, GSPT2, GSTZ1, GTF3C4, GTSE1, GUCY1A1, H1-2, H2AC25, H2BC26, H2BW1, H2BW2, HAND2, HCN2, HCN4, HCST, HDGFL3, HDLBP, HECA, HECTD3, HELB, HERC3, HES1, HEY2, HFM1, HHIP, HIP1R, HIRIP3, HIVEP3, HJURP, HK1, HLA-DMA, HLTF, HMBOX1, HMBS, HMGN4, HNRNPA2B1, HNRNPR, HNRNPUL2, HPCA, HPS3, HS3ST2, HS6ST1, HSP90AB1, HSPA12A, HSPA1A, HSPA1B, HSPA1L, HTR1B, ICAM1, ICAM5, ICOSLG, IDE, IER2, IER5, IFFO2, IFI27L2, IFNGR1, IFNLR1, IFT70A, IGBP1, IGF2BP1, IGF2BP2, IGFLR1, IGSF9, IKBIP, IL10RB, IL17RC, IL20RA, IL4R, INA, INO80E, INSYN1, INSYN2A, INTS9, INVS, IP6K2, IQCJ-SCHIP1, IRF5, IRX5, IRX6, ISYNA1, ITGA2, IZUMO1, JAKMIP2, JCAD, JMJD1C, JMY, JRKL, JUND, KALRN, KANSL1, KAT2B, KAZALD1, KBTBD13, KCNIP3, KCNJ3, KCNMA1, KCNMB4, KCTD10, KCTD12, KDM3B, KDM6A, KDM7A, KDM8, KDR, KIAA1549, KIF13A, KIF5C, KLC2, KLF16, KLF3, KLHDC1, KLHL24, KLHL27, KLHL40, KMT5A, KNL1, KRCC1, KRT18, KYAT3, KYNU, L2HGDH, LAMTOR4, LARGE1, LCLAT1, LGALSL, LGR4, LHFPL5, LIMD1, LIMS2, LMBRD1, LMF1, LMO4, LNPEP, LPGAT1, LRCH3, LRCOL1, LRRC10B, LRRC32, LRRC49, LRRC55, LRRC72, LRRCC1, LRRIQ1, LSM6, LYSMD4, LYZL6, LZIC, MACROD2, MAGI3, MAN1A1, MANBA, MAOA, MAP10, MAP2K1, MAP2K6, MAP3K1, MAP3K11, MAP3K14, MAP4K3, MAPK15, MAPK4, MAPKBP1, MARCHF6, MARK2, MBTD1, MC4R, ME2, ME3, MED15, MED16, MED21, MEGF10, MEGF11, METAP2, METTL18, METTL21A, MFAP3L, MFF, MFSD12, MGRN1, MICA, MICAL1, MICB, MID1IP1, MIMS1, MIOS, MISP3, MKNK2, MLEC, MLH3, MLLT1, MLYCD, MMAB, MMACHC, MMP25, MMP8, MMS22L, MOB3B, MOGS, MORC3, MORN1, MRPL17, MRPS18B, MRRF, MTCH2, MTERF2, MTFR2, MTHFD2, MTHFS, MTHFSD, MTNAP1, MTR, MTSS1, MTX2, MUC1, MVK, MXD1, MYF5, MYL12B, MYL6B, MYO3A, MYOZ1, NAA15, NAA20, NAA50, NAAA, NAALAD2, NAB2, NAIF1, NCAPG, NDRG1, NDUFA13, NDUFAF2, NDUFC1, NDUFS1, NEGR1, NEIL1, NEK8, NEK9, NELL2, NEO1, NET1, NETO1, NEURL4, NEUROG2, NFIC, NFIX, NFKB2, NFKBID, NFKBIE, NFXL1, NFYA, NICOL1, NID1, NIN, NIPA2, NIPAL2, NIPSNAP1, NKRF, NKX3-1, NLRC5, NMNAT1, NOC3L, NOSTRIN, NOVA1, NPC1, NPDC1, NPFFR2, NPL, NPLOC4, NPM2, NPPB, NPY4R, NPY4R2, NQO1, NR2F1, NR3C2, NR4A1, NRF1, NRG1, NRG3, NRG4, NRK, NRTN, NSDHL, NTRK2, NUDT12, NUDT16L1, NUDT21, NUP62, NVL, OARD1, OBI1, OGFOD1, OOEP, OPTN, OR5C1, OR6A2, ORC3, OTX1, P2RX5, P3H1, P3R3URF-PIK3R3, PAAF1, PABPC1, PABPC4, PABPC4L, PAIP2, PAK1, PAK4, PANK1, PAPSS1, PARD6B, PARP14, PARP6, PARP8, PAWR, PCDHGC3, PCMTD1, PCNX3, PCSK2, PCYT1A, PDCD10, PDE6D, PDHX, PDLIM5, PDZD2, PDZD7, PEX12, PEX14, PFKP, PFN1, PGAM5, PGM1, PGR, PHACTR3, PHAF1, PHB1, PHC1, PHF11, PHF5A, PHLDA1, PHLPP2, PI4KB, PICK1, PIEZO2, PIGO, PIK3C2A, PIK3R3, PIP4K2A, PIP5KL1, PITX3, PJVK, PKD2, PKIG, PLA1A, PLAAT3, PLCD4, PLCG1, PLEKHF1, PLEKHO2, PLIN2, PLPPR5, PLSCR1, PLXDC1, PLXND1, PNPO, POC1B, PODN, POGLUT2, POLD1, POLDIP3, POLE2, POLI, POLK, POLN, POLR1A, POLR2G, POM121L2, POPDC1, PPARA, PPIC, PPIL6, PPP1R10, PPP1R13B, PPP1R15A, PPP1R1C, PPP2CA, PPP2R1A, PPP2R2A, PPP2R5E, PPP3CC, PPP4R3C, PPP6R3, PPT2, PPTC7, PRDM11, PRDM4, PRDM5, PRDX5, PREPL, PRKAA1, PRKACB, PRKAR2A, PRKCI, PRKRA, PRKRIP1, PRMT1, PRMT3, PROSER3, PROX1, PRR11, PRR3, PRR7, PRRG3, PRTG, PSENEN, PSMA4, PSMA5, PSMD2, PSMD6, PSME1, PSME3IP1, PTBP3, PTCD3, PTGES2, PTGES3, PTGFR, PTGR2, PTGS2, PTPRA, PTPRR, PTPRZ1, PXMP4, QDPR, QSER1, RAB32, RAB3GAP2, RAB42, RAB5A, RABL2A, RABL2B, RAD18, RAD51, RAET1G, RAET1L, RAI14, RAPGEFL1, RARS2, RASA4, RASA4B, RASGRF1, RASGRP2, RASL11B, RBBP4, RBBP6, RBFOX2, RBIS, RBL1, RBM18, RBM20, RBM43, RBM45, RBM6, RBMS1, RBP7, RBPJ, RCAN2, RCN2, RDX, REC114, REEP2, RELA, RER1, RETREG2, RGP1, RGS17, RHOG, RHPN1, RIBC1, RIMOC1, RIMS2, RIOK1, RIPOR1, RIPPLY3, RMP64, RNF13, RNF130, RNF139, RNF175, RNF2, RNF20, RNF213, RNF26, RNMT, RORA, RPAP1, RPL18, RPL22L1, RPRML, RPS6KB2, RRAGA, RRAS, RRM2, RSF1, RSL1D1, RSPO3, RSPRY1, RTCB, RTKN, RTKN2, RTN4, RUNX1T1, RUSF1, RWDD3, SAMD12, SAMD15, SAMD4A, SAMD5, SASH1, SAV1, SCAI, SCAND1, SCARA3, SCCPDH, SCGB1A1, SCHIP1, SCMH1, SCUBE1, SEC31B, SELENOO, SEMA4C, SENP7, SEPTIN11, SEPTIN2, SEPTIN8, SERINC5, SERPINB10, SERPINI1, SERTAD4, SESTD1, SETD3, SETDB1, SFPQ, SFSWAP, SFXN1, SFXN2, SFXN3, SFXN4, SGMS2, SGPL1, SH3BP4, SH3GL3, SH3GLB1, SH3KBP1, SHANK2, SHC3, SHD, SHLD2, SHROOM1, SHROOM2, SIK2, SIRT1, SIRT4, SIRT5, SIVA1, SIX5, SKA2, SKIL, SLC17A5, SLC19A3, SLC1A2, SLC1A6, SLC22A4, SLC25A12, SLC25A15, SLC25A25, SLC25A29, SLC25A4, SLC27A4, SLC2A8, SLC30A1, SLC35B3, SLC35D3, SLC35F3, SLC35G2, SLC38A4, SLC38A9, SLC41A2, SLC43A1, SLC5A8, SLC5A9, SLC6A17, SLC6A5, SLC7A5, SLCO3A1, SLCO5A1, SLF2, SLIT2, SMAD3, SMAD4, SMARCA2, SMARCA4, SMARCD2, SMARCD3, SMC1A, SMG8, SMIM19, SMNDC1, SMPD2, SMTN, SNAP25, SNAPC4, SNRNP40, SNX12, SNX33, SOCS2, SOS1, SOWAHB, SOX15, SOX30, SPAG7, SPATA17, SPATA24, SPDL1, SPHK2, SPIN2A, SPIN2B, SPO11, SPPL2A, SPRY1, SPTBN1, SQSTM1, SRP14, SRRM2, SRSF12, SRSF5, SRSF6, SRSF9, SSB, SSR2, ST13, ST20-MTHFS, ST3GAL1, ST6GAL2, ST7L, ST8SIA1, ST8SIA2, ST8SIA5, STBD1, STEAP3, STK26, STK33, STN1, STOX2, STRADA, STT3B, STX11, STX3, STX5, STXBP5, STYX, SUMF1, SUMO4, SUPT16H, SUSD1, SUSD4, SUZ12, SV2B, SYBU, SYCP3, SYDE1, SYF2, SYNGR4, SYNM, SYT10, SYT6, TACC1, TAF10, TAF4B, TAGLN3, TAOK1, TAPBP, TAT, TBC1D12, TBC1D13, TBCE, TBPL1, TBR1, TCEANC2, TCERG1, TCF19, TDRD6, TDRD7, TEKT5, TENT4B, TENT5B, TET3, TFB1M, TFEC, TGFB1, TGIF1, TGOLN2, THAP10, THAP8, THAP9, THBD, THOC1, TIAL1, TIMCC, TIMM10, TIMM22, TJP2, TJP3, TK2, TKFC, TLCD1, TLCD3A, TM6SF1, TM9SF1, TM9SF2, TMCC3, TMED8, TMEM130, TMEM131, TMEM132B, TMEM132C, TMEM143, TMEM151A, TMEM154, TMEM209, TMEM214, TMEM266, TMEM59, TMEM64, TMEM92, TMOD2, TNFAIP3, TNRC6C, TOB1, TOLLIP, TOM1, TOR1AIP1, TOX3, TP73, TPD52, TPRN, TRAF6, TRAPPC3, TRAPPC5, TRARG1, TREM2, TRIM21, TRIM24, TRIM27, TRIM4, TRIM41, TRIM45, TRIM47, TRIQK, TRMT10C, TRMT112, TRNAU1AP, TRNT1, TRPC1, TRPM7, TSC22D2, TSLIG1, TSPAN15, TSPAN19, TSPAN5, TSPAN9, TSSK3, TTC21B, TTC27, TTC39A, TTC8, TTC9, TTC9C, TTI2, TTL, TUB, TUBB6, TUT4, TXLNA, UACA, UBC, UBE2G2, UBE2T, UBE3B, UBR1, UBR2, UCP2, ULBP1, ULBP2, ULBP3, UPF3B, UQCRC1, URGCP, USP14, USP24, USP43, USP48, UST, UTP14A, UTP14C, UTP18, VAMP4, VBP1, VCF2, VCPKMT, VEZF1, VPS13C, VPS33B, VPS41, VRK3, VRTN, VTI1B, WARS2, WBP4, WDR20, WDR37, WDR4, WDR45B, WDR5, WDR59, WDR5B, WDR82, WDR83, WDR83OS, WEE2, WLS, WNK2, WRAP73, WWC1, WWC2, XPNPEP3, XRCC5, YARS1, YARS2, YEATS4, YES1, YIF1A, YWHAQ, ZBTB3, ZBTB8A, ZC3H12C, ZC3H14, ZC3H18, ZC3H6, ZCCHC12, ZCCHC17, ZCCHC18, ZCCHC3, ZDHHC8, ZDHHC9, ZEB1, ZEB2, ZFHX3, ZFP30, ZFP64, ZFP69, ZFPL1, ZFTA, ZFYVE9, ZGLP1, ZIC2, ZMYM2, ZMYM5, ZNF132, ZNF140, ZNF174, ZNF180, ZNF197, ZNF212, ZNF213, ZNF292, ZNF304, ZNF318, ZNF408, ZNF438, ZNF496, ZNF592, ZNF697, ZNF71, ZNF862, ZNHIT2, ZSCAN25, ZYX
